Source: Rummagene, which extracts columns of genes from supplementary tables. Genes are given as human symbols even where the study used another organism, and not in the table's order.

Genes (16): AGAP1 ARF5 ATP6V0D1 ATP6V1A BTAF1 COPZ1 KAT5 MAGOH MED27 RAPSN RRM1 SEC11C SLC35B1 SLC8B1 SNTB1 STARD7
Column: pgen.1000111.s007.xls-Sheet1-Unnamed_2
Caption: retested as significantly different from wild-type controls with only one dsRNA are reported in **Table S2**  Genes showing neural RNAi phenotypes with a single amplicon.(0.02 MB XLS)  Click here for additional data file

Paper: PMC2435276
